Source: Rummagene, which extracts columns of genes from supplementary tables. Genes are given as human symbols even where the study used another organism, and not in the table's order.

Genes (5): STAT1, STAT2, STAT3, STAT4, STAT6
Column: ijbsv07p1371.nxml--Unnamed_0
Caption: 1994, Darnell and colleagues identified the first two members of the family, STAT1 and **2**  STAT FamilySTAT1STAT2STAT3STAT4STAT5a/bSTAT6

Paper: PMC3221944
